Gene lists read by software from the paper's tables and supplementary files (Rummagene). Names were converted to human gene symbols, whatever the organism studied; row order is not kept.

Genes (393): ABI2 ABLIM3 ABR ACHE ACTB ACTG1 ACTN1 ACTR2 ADAM22 ADCY1 ADD1 ADD2 ADD3 ADGRL1 AGAP2 AGAP3 AKAP12 AKR1A1 AMPH ANKS1B AP1G1 AP2B1 AP2M1 AP3D1 APBA1 APBA2 APBB1 APPL1 ARF4 ARF6 ARFGAP1 ARFGAP3 ARHGEF9 ARL8B ARPC5L ASAP1 ATP1A3 ATP2B2 ATP2B4 ATP6V0A1 ATP6V0D1 ATP6V1A ATP6V1B2 ATP6V1D ATP6V1E1 ATP6V1F ATP6V1G2 ATP6V1H BCR BEGAIN BIN1 BSN CACNA1A CACNA1B CACNA1E CACNA2D1 CACNB1 CACNB2 CACNB4 CADM1 CADM3 CADPS CADPS2 CALB1 CALB2 CAMK1 CAMK2A CAMK2B CAMK4 CAP2 CAPZB CASKIN1 CD2AP CDC42 CDH11 CDK5 CFL1 CHRNA4 CHRNB2 CLTA CLTB CLTC CNKSR2 CNN3 CNTN2 CNTNAP2 CNTNAP4 CORO1A CPEB3 CPLX1 CPLX2 CPNE6 CRK CRTC1 CSNK2B CTBP1 CTNNA2 CTNND2 CTTN CUL3 CYFIP1 CYFIP2 DBN1 DBNL DCC DGKE DGKQ DLG1 DLG4 DLGAP4 DMXL2 DNAJC5 DNAJC6 DNM1 DNM1L DNM2 DNM3 DPYSL2 DPYSL3 DVL1 DYNLL2 EEF1A2 EEF1D EHD1 EIF2S1 EIF3E EIF3L EIF4B EIF4E EIF4EBP2 EIF4G1 EIF4G3 EIF5 EIF5A EPHA4 EPN1 EPS8 ERC1 ERC2 EXOC4 FBXO2 FKBP1A FLOT2 FXR1 FYN GABBR2 GAP43 GAPDH GDI1 GDI2 GIPC1 GIT1 GNAI2 GPM6A GRIA2 GRIA3 GRIN1 GRIP1 GRIPAP1 GRK2 GRK3 GRM1 GRM2 GRM5 GSK3B HIP1R HNRNPA3 HNRNPK HSP90AA1 HSPA8 HTT IQSEC1 ITGA3 ITSN1 KCNA2 KCNA4 KCNAB2 KCND3 KCNJ6 KCNMA1 KIF5A KPNA1 L1CAM LASP1 LIN7A MADD MAGI1 MAGI2 MAGI3 MAP1LC3A MAP2 MAP2K1 MAPK1 MAPK10 MAPK3 MAPK8 MARCKS MARK2 MTOR MYH10 NAPA NAPB NAPG NBEA NCKAP1 NCS1 NECAP1 NECTIN1 NECTIN3 NEDD4 NF1 NLGN1 NPTN NRXN1 NRXN2 NRXN3 NSF NUMB NUMBL OGT PABPC1 PACSIN1 PACSIN2 PAFAH1B1 PAK1 PAK3 PCBP1 PCBP2 PCLO PFN1 PFN2 PICALM PICK1 PIP5K1C PLCB1 PLPPR4 PLS3 PLXNA4 PPFIA2 PPFIA3 PPM1H PPP1CC PPP2CA PPP2R1A PPP2R2A PPP3CA PPP3CB PPP3R1 PRKACA PRKAR1B PRKAR2B PRKCA PRKCB PRKCE PRRT2 PSD2 PTEN PTPN23 PTPRD PTPRN2 PTPRS PURA RAB14 RAB18 RAB1A RAB1B RAB21 RAB27B RAB2A RAB35 RAB3A RAB3B RAB3C RAB4A RAB5A RAB5B RAB5C RAB6A RAB6B RABEP1 RAC1 RALA RALBP1 RAP2A RAPGEF4 RGS7 RGS7BP RHEB RHOA RHOB RIMBP2 RIMS1 ROCK2 RPH3A RTN4 SACM1L SCAMP1 SCN1A SCN2A SCN8A SCRN1 SEC22B SEPTIN11 SEPTIN3 SEPTIN5 SEPTIN7 SEPTIN8 SGIP1 SGTA SH3GL1 SH3GL2 SH3GLB2 SHANK1 SHANK2 SIPA1L1 SLC10A4 SLC18A2 SLC1A1 SLC2A3 SLC3A2 SLC6A1 SLC6A17 SLC6A3 SLC6A7 SLC8A1 SLC8A2 SNAP25 SNAP29 SNAP47 SNAP91 SNAPIN SNCA SNCB SNX1 SNX27 SNX4 SNX6 SPTAN1 SPTBN1 STAT3 STK38L STX16 STX1A STX1B STX7 STXBP1 STXBP5L SV2A SV2B SV2C SVOP SYN1 SYNGR1 SYNGR3 SYNJ1 SYNPO SYP SYPL1 SYT1 SYT3 SYT7 TANC2 TAOK2 TBC1D24 TPD52 TPRG1L TRIM3 TSC1 TSC2 TSPAN7 TTYH1 TUBB TUBB2B UBE3A USP46 USP8 VAC14 VAMP2 VAMP7 VCAN VCP VDAC1 VPS45 WASF1 WASF3 WDR7 WNK1 YWHAE YWHAG YWHAH YWHAQ YWHAZ ZDHHC5
Column: elife-70921-fig5-data2.xlsx-Annotations-gene_hgnc_id; elife-70921-fig5-data2.xlsx-Annotations-gene_symbol; elife-70921-fig5-data2.xlsx-SynGOmatches-gene_hgnc_id; elife-70921-fig5-data2.xlsx-SynGOmatches-gene_symbol
Caption: or were not detected in any APEX2 or bulk striatal tissue samples (gray). See **Figure 5—source data 2**  SynGO analysis related to Figure 5f and Figure 5—figure supplement 1

Genes (1326): ABCB9 ABHD16A ABI2 ABLIM1 ABLIM2 ABLIM3 ABR ABRAXAS2 ACBD3 ACBD6 ACHE ACLY ACOT7 ACP1 ACSL3 ACTB ACTG1 ACTN1 ACTR10 ACTR1A ACTR1B ACTR2 ADAM22 ADCY1 ADCY3 ADCY9 ADD1 ADD2 ADD3 ADGRL1 ADH5 ADPRH ADRM1 ADSL ADSS2 AFDN AFTPH AGAP2 AGAP3 AGFG1 AGFG2 AGK AGPAT1 AGPAT4 AGTPBP1 AHCYL1 AHCYL2 AHSA1 AIFM1 AK1 AKAP10 AKAP12 AKR1A1 AKR1B1 AKT3 ALDH1A1 ALDOA ALG2 AMPD2 AMPH ANK2 ANK3 ANKRD34B ANKS1A ANKS1B ANXA7 AP1B1 AP1G1 AP1M1 AP2A1 AP2A2 AP2B1 AP2M1 AP3B2 AP3D1 AP3M1 AP3M2 APBA1 APBA2 APBB1 APC APEH APPL1 ARAF ARF3 ARF4 ARF5 ARF6 ARFGAP1 ARFGAP2 ARFGAP3 ARFGEF1 ARFGEF3 ARFIP2 ARHGAP12 ARHGAP21 ARHGAP35 ARHGAP5 ARHGAP6 ARHGEF12 ARHGEF9 ARIH1 ARIH2 ARL1 ARL6 ARL8B ARMC1 ARMC10 ARMC8 ARPC1A ARPC5L ARPIN ASAP1 ASRGL1 ASS1 ASTN1 ATAT1 ATCAY ATE1 ATG2B ATG3 ATG4B ATG7 ATIC ATL1 ATL2 ATP1A3 ATP1B1 ATP2A2 ATP2B2 ATP2B4 ATP5PF ATP6V0A1 ATP6V0D1 ATP6V1A ATP6V1B2 ATP6V1D ATP6V1E1 ATP6V1F ATP6V1G2 ATP6V1H ATP9A ATPAF1 ATXN2 ATXN2L AVL9 AZI2 BAG4 BAG6 BASP1 BCAR1 BCAS3 BCAT1 BCR BEGAIN BIN1 BMPR2 BOLA2 BPNT1 BRAF BRSK1 BRSK2 BSN BTBD8 C11orf68 C2CD2L C2CD5 CAB39 CACNA1A CACNA1B CACNA1E CACNA2D1 CACNB1 CACNB2 CACNB3 CACNB4 CACYBP CADM1 CADM2 CADM3 CADM4 CADPS CADPS2 CALB1 CALB2 CALM1 CAMK1 CAMK2A CAMK2B CAMK2D CAMK2G CAMK2N2 CAMK4 CAMKK1 CAMSAP1 CAMSAP2 CAMSAP3 CAND1 CAP2 CAPN2 CAPZB CARM1 CARMIL2 CARMIL3 CASKIN1 CAST CBARP CBL CBR1 CCDC136 CCDC177 CCDC85A CCDC92 CCNY CCT2 CCT3 CCT5 CCT6A CCT8 CD2AP CD47 CD99L2 CDC37 CDC42 CDC42BPB CDC50A CDH11 CDIP1 CDK14 CDK5 CDS1 CDS2 CEND1 CEP170 CEPT1 CETN2 CFL1 CHCHD3 CHCHD4 CHCHD6 CHKB CHL1 CHMP4B CHMP7 CHORDC1 CHRNA4 CHRNB2 CIAPIN1 CKAP4 CKAP5 CKB CLASP1 CLASP2 CLINT1 CLIP2 CLNS1A CLTA CLTB CLTC CLVS1 CLVS2 CMBL CNDP2 CNKSR2 CNN3 CNRIP1 CNTN2 CNTNAP2 CNTNAP4 COASY COL4A2 COPB1 COPS2 COPS4 COPS5 COPS6 COPS7A CORO1A CORO1B CORO2A CORO2B COTL1 CPEB3 CPLX1 CPLX2 CPNE3 CPNE4 CPNE6 CPNE7 CRBN CRIP2 CRK CRMP1 CRTC1 CSDE1 CSK CSNK2A1 CSNK2B CTBP1 CTNNA2 CTNND2 CTPS2 CTTN CUL2 CUL3 CUTA CXADR CYB5B CYB5R1 CYB5R3 CYC1 CYFIP1 CYFIP2 CYLD CYRIB CYSTM1 CYTH3 DAB1 DAGLB DAZAP1 DBN1 DBNL DCC DCLK1 DCTN1 DCTN2 DCTN4 DDC DDHD1 DDI2 DDX1 DGKE DGKQ DHRS1 DIP2A DIP2B DIRAS1 DIRAS2 DLG1 DLG4 DLGAP4 DMTN DMXL2 DNAJA1 DNAJA2 DNAJB4 DNAJC12 DNAJC27 DNAJC5 DNAJC6 DNM1 DNM1L DNM2 DNM3 DNPEP DOCK3 DOCK9 DPP10 DPY30 DPYSL2 DPYSL3 DPYSL5 DRG2 DST DTNA DTX3 DUSP3 DVL1 DVL2 DYNC1H1 DYNC1I1 DYNC1I2 DYNC1LI1 DYNC1LI2 DYNLL1 DYNLL2 DYNLT3 EEF1A1 EEF1A2 EEF1D EFHD2 EFR3B EHD1 EHD3 EHD4 EIF2S1 EIF3E EIF3L EIF4A2 EIF4B EIF4E EIF4EBP2 EIF4G1 EIF4G3 EIF4H EIF5 EIF5A EIPR1 ELFN1 ELFN2 ELP1 EMD EML2 ENAH ENO1 ENO2 ENOPH1 ENSA EPB41L2 EPB41L3 EPHA4 EPM2AIP1 EPN1 EPN2 EPS8 ERC1 ERC2 ERCC3 ERI3 ESD ETF1 EVL EXOC4 EXOC6B EXOC7 EXOC8 FAF2 FAM114A2 FAM131B FAM171A2 FAM177A1 FASN FBXL16 FBXL17 FBXO2 FBXO41 FGF1 FKBP1A FKBP8 FLAD1 FLOT2 FMN2 FN3K FNBP1 FNTB FRMD4A FRS3 FRY FSCN1 FSD1 FTH1 FXR1 FXYD7 FYN G3BP2 GAB2 GABARAPL2 GABBR2 GAP43 GAPDH GAPVD1 GAREM1 GARS1 GART GATD1 GBA2 GBE1 GCH1 GDAP1 GDAP1L1 GDI1 GDI2 GDPD1 GFOD1 GGA3 GIPC1 GIT1 GK GLMN GLOD4 GLRX GLS GMDS GMFB GMPS GNA11 GNA13 GNAI2 GNAO1 GNAZ GNB2 GNG3 GNG4 GNL1 GNPDA1 GPD2 GPI GPM6A GPR158 GPR26 GPRIN1 GPS1 GPSM1 GPX4 GRB2 GRHPR GRIA2 GRIA3 GRIN1 GRIP1 GRIPAP1 GRK2 GRK3 GRM1 GRM2 GRM5 GSDME GSK3A GSK3B GSPT1 GSPT2 GSTA4 GSTO1 GSTZ1 GUK1 GYG1 HBS1L HDAC6 HDHD2 HECW2 HGS HID1 HINT1 HIP1R HK1 HMGCS1 HMOX2 HNRNPA3 HNRNPK HOOK3 HPCAL4 HPRT1 HSDL1 HSP90AA1 HSP90AB1 HSPA12A HSPA1B HSPA2 HSPA4 HSPA4L HSPA8 HSPH1 HTT HUWE1 HYCC2 IDH2 IGBP1 IGHMBP2 IMMT IMPACT INPP1 INPP4A INPP5F INPP5K IPO5 IPO7 IPO9 IQCB1 IQSEC1 IRGQ IST1 ISYNA1 ITGA3 ITSN1 JPT2 KANK4 KATNAL1 KATNB1 KAZN KBTBD11 KCNA2 KCNA4 KCNA6 KCNAB2 KCND3 KCNIP4 KCNJ6 KCNMA1 KCNN3 KCNQ2 KHDRBS1 KIAA0513 KIAA1210 KIF1A KIF21A KIF2A KIF5A KIF5B KIFAP3 KLC1 KLC2 KPNA1 KPNA3 KPNA4 KPNA6 L1CAM LAMTOR1 LAMTOR3 LANCL2 LARP1 LASP1 LDHA LDHB LIN7A LIN7B LMBRD2 LMTK1 LPCAT1 LRRC47 LRRC57 LRSAM1 LSM12 LSM3 LTA4H LYSMD2 LYST M6PR MACROD2 MAD1L1 MADD MAGED1 MAGI1 MAGI2 MAGI3 MAN2C1 MAOA MAOB MAP1A MAP1B MAP1LC3A MAP1S MAP2 MAP2K1 MAP2K4 MAP4 MAP6 MAP7D1 MAP7D2 MAPDA MAPK1 MAPK10 MAPK1IP1L MAPK3 MAPK8 MAPK8IP1 MAPK8IP3 MAPRE2 MAPRE3 MAPT MARCHF5 MARCKS MARK1 MARK2 MARK3 MAST1 MAT2A MDP1 ME3 MEA1 MFF MFN2 MFSD6 MGRN1 MGST3 MIF MINDY2 MMS19 MPHOSPH10 MPI MPP1 MSRA MTAP MTARC2 MTCH1 MTCH2 MTCL3 MTFR1L MTHFD1 MTMR1 MTMR6 MTMR7 MTOR MTSS2 MTX1 MYCBP2 MYH10 MYRIP NANS NAP1L1 NAP1L4 NAPA NAPB NAPG NARS1 NAV1 NBEA NCDN NCK1 NCKAP1 NCKIPSD NCOA7 NCS1 NDRG3 NDRG4 NDUFA10 NDUFA8 NDUFB10 NDUFB11 NDUFV1 NDUFV2 NEBL NECAP1 NECTIN1 NECTIN3 NEDD4 NEO1 NF1 NFASC NISCH NLGN1 NOAZFP NPEPPS NPTN NQO2 NRBP2 NRXN1 NRXN2 NRXN3 NSF NSFL1C NT5C2 NTSR1 NUDCD1 NUDT3 NUMB NUMBL NYAP1 NYAP2 OCIAD1 OCRL OGA OGDH OGT OLA1 OPA1 OSBP OSBPL1A OSBPL8 OTUB1 OXR1 PABPC1 PACS1 PACS2 PACSIN1 PACSIN2 PAFAH1B1 PAFAH1B3 PAIP1 PAK1 PAK3 PALM PALMD PARK7 PBDC1 PCBP1 PCBP2 PCLO PCMT1 PCYT2 PDAP1 PDCD6 PDCD6IP PDE1B PDE2A PDE4D PDLIM5 PDPK1 PDZD8 PEA15 PEBP1 PEF1 PEX14 PEX5 PEX5L PFDN6 PFKFB2 PFKP PFN1 PFN2 PGAM1 PGD PGK1 PGM2L1 PHF24 PHPT1 PHYHIP PHYHIPL PI4K2A PI4KA PI4KB PICALM PICK1 PIDD1 PIK3R4 PIP4K2B PIP4K2C PIP5K1C PITHD1 PITPNA PITPNM1 PITPNM2 PKM PLAA PLCB1 PLPPR3 PLPPR4 PLS3 PLXNA1 PLXNA4 PNPO POR PPA1 PPFIA2 PPFIA3 PPIA PPIP5K1 PPM1A PPM1E PPM1H PPME1 PPP1CB PPP1CC PPP1R12A PPP1R13B PPP1R1A PPP1R2 PPP1R7 PPP2CA PPP2CB PPP2R1A PPP2R2A PPP2R5A PPP2R5C PPP3CA PPP3CB PPP3R1 PPP4R4 PPP5C PPP6C PPP6R2 PPP6R3 PRDX6 PRKACA PRKACB PRKAR1B PRKAR2B PRKCA PRKCB PRKCE PRMT1 PRMT3 PRPS1 PRPSAP1 PRPSAP2 PRRC1 PRRC2A PRRT2 PRUNE2 PRXL2B PSD2 PSD3 PSMA4 PSMC1 PSMC2 PSMC4 PSMD13 PSMD2 PSMD3 PSMD4 PSMD5 PSMD6 PSMD8 PSMD9 PSME1 PSMF1 PTEN PTGES2 PTGES3 PTGR2 PTMS PTPA PTPN11 PTPN23 PTPN9 PTPRD PTPRN PTPRN2 PTPRS PTPRU PURA PYCR3 PYGB PYGL RAB11FIP5 RAB12 RAB14 RAB18 RAB1A RAB1B RAB21 RAB24 RAB27B RAB2A RAB35 RAB39B RAB3A RAB3B RAB3C RAB3D RAB3GAP1 RAB3IP RAB4A RAB5A RAB5B RAB5C RAB6A RAB6B RAB9B RABEP1 RABGAP1L RABGGTB RABIF RABL6 RAC1 RALA RALB RALBP1 RALGAPA1 RALGAPB RAN RANBP1 RANBP9 RAP1GAP RAP1GAP2 RAP2A RAP2C RAPGEF2 RAPGEF4 RARS1 RASGRF2 REEP1 REEP2 RELCH REPS2 RGS3 RGS6 RGS7 RGS7BP RHEB RHOA RHOB RHOT1 RIDA RIMBP2 RIMS1 RIT2 RMDN3 RNF11 RNF114 RNF126 RNF14 RNH1 RNPEP ROBO1 ROCK2 RP2 RPH3A RPTOR RRAGC RRAS2 RTL1 RTN1 RTN4 RUFY3 RUNDC3A RUVBL1 SACM1L SARS1 SBF1 SCAMP1 SCAMP3 SCCPDH SCN1A SCN2A SCN2B SCN3B SCN8A SCOC SCRN1 SCRN3 SDC2 SDC3 SEC22B SEC23A SEC24A SEMA6D SEPTIN11 SEPTIN3 SEPTIN5 SEPTIN7 SEPTIN8 SERPINB6 SFXN5 SGIP1 SGTA SGTB SH2B1 SH3BGRL SH3BGRL2 SH3GL1 SH3GL2 SH3GLB1 SH3GLB2 SHANK1 SHANK2 SHROOM2 SIPA1L1 SIRPA SLAIN2 SLC10A4 SLC12A2 SLC12A5 SLC12A6 SLC18A2 SLC1A1 SLC1A4 SLC20A2 SLC22A23 SLC23A2 SLC25A12 SLC25A3 SLC25A46 SLC27A4 SLC2A13 SLC2A3 SLC35G2 SLC3A2 SLC4A10 SLC4A3 SLC4A8 SLC6A1 SLC6A17 SLC6A3 SLC6A7 SLC7A14 SLC7A5 SLC7A8 SLC8A1 SLC8A2 SLC9A1 SMAD2 SMAP1 SMAP2 SMPD3 SMS SMYD5 SNAP25 SNAP29 SNAP47 SNAP91 SNAPIN SNCA SNCB SNCG SND1 SNX1 SNX12 SNX2 SNX27 SNX3 SNX4 SNX5 SNX6 SPAG9 SPART SPATA2 SPECC1 SPHK2 SPIRE1 SPR SPTAN1 SPTBN1 SRGAP1 SRGAP3 SRI SRM SRPK2 SRR ST13 STAM STAM2 STAT1 STAT3 STAT5B STIP1 STK26 STK32C STK38L STK39 STMN2 STMN3 STRAP STRIP1 STRN STRN3 STRN4 STUB1 STX16 STX1A STX1B STX7 STX8 STXBP1 STXBP5L SUGT1 SULT4A1 SV2A SV2B SV2C SVOP SYAP1 SYN1 SYNGR1 SYNGR3 SYNJ1 SYNJ2BP SYNPO SYNRG SYP SYPL1 SYT1 SYT17 SYT3 SYT7 TAGLN3 TANC2 TAOK1 TAOK2 TAX1BP1 TBC1D24 TBC1D5 TBCB TCP1 TCP11L1 TECPR1 TEX2 TH THOP1 TIAL1 TIGAR TIMM50 TIPRL TKT TMCC2 TMED8 TMEM11 TMEM135 TMEM263 TMEM38A TMOD2 TMX2 TNPO1 TNPO2 TNPO3 TOLLIP TOM1 TOM1L2 TOMM70 TPBG TPD52 TPD52L2 TPI1 TPPP TPPP3 TPRG1L TRAF3 TRAPPC10 TRAPPC12 TRAPPC14 TRAPPC2L TRAPPC4 TRAPPC5 TRAPPC6B TRAPPC9 TRIM3 TRIM32 TRPV2 TSC1 TSC2 TSC22D1 TSLIG1 TSLIG3A TSN TSPAN7 TTPAL TTYH1 TTYH3 TUBA1B TUBA4A TUBB TUBB1 TUBB2A TUBB2B TUBB3 TUBB4A TUBB4B TUBB6 TWF1 TXNL1 UBA1 UBA3 UBA5 UBA6 UBAP2L UBASH3B UBE2D3 UBE2H UBE2K UBE2M UBE2N UBE2O UBE2Q1 UBE3A UBFD1 UBP1 UBQLN1 UBQLN2 UBR4 UBXN4 UBXN6 UCHL1 UCHL3 ULK2 UPF1 USO1 USP10 USP14 USP15 USP24 USP46 USP47 USP5 USP7 USP8 USP9X UVRAG VAC14 VAMP2 VAMP7 VAPB VAT1 VAT1L VBP1 VCAN VCP VDAC1 VDAC2 VDAC3 VILL VIPAS39 VPS13C VPS26B VPS37A VPS45 VPS50 VSNL1 VTA1 VWA5A WARS1 WASF1 WASF3 WASHC1 WBP2 WDFY3 WDR1 WDR37 WDR44 WDR47 WDR48 WDR54 WDR6 WDR7 WIPF2 WIPF3 WIPI2 WNK1 WNK2 WNK3 WWP1 XPO1 XPO5 XPO7 YARS1 YIF1B YKT6 YTHDF1 YWHAB YWHAE YWHAG YWHAH YWHAQ YWHAZ ZC2HC1A ZDHHC5 ZER1 ZYX
Column: elife-70921-fig5-data2.xlsx-GeneMapping-query
Caption: or were not detected in any APEX2 or bulk striatal tissue samples (gray). See **Figure 5—source data 2**  SynGO analysis related to Figure 5f and Figure 5—figure supplement 1

Genes (31): ANKRD34B CACNA1B CACNA1E CAPS2 DDC DPYSL5 GCH1 GPR158 GPR26 GUCY2C KANK4 KCNJ6 KCNN3 NRIP3 NUMBL NWD2 NYAP2 PLCXD3 PRKCA PTPN5 PTPRU RET RTL1 SLC10A4 SLC6A3 SLC8A2 SV2B SV2C TH TIGAR VAT1L
Column: elife-70921-fig6-data1.xlsx-Sheet1-Figure_5_--_source_data_1
Caption: Fifty-five proteins encoded by these genes were present in the filtered APEX2 proteomics data (**Figure 6—source data 1**)  Mouse dopamine (DA) neuronal marker genes, corresponding mouse proteins, and protein abbreviations shown in Figure 6b

Genes (7): C2 C3 C4A C5 C6 C7 TWF1
Column: elife-70921-fig2-data2.xlsx-APEX2_SampleInfo-Mouse
Caption: of APEX2− or APEX2+ streptavidin pulldowns of indicated regions (n = 4 each). See **Figure 2—source data 2**  Raw label-free quantification intensity values of peptides and proteins for all samples used in this study

Paper: PMC8860448
